Paper: PMC3901394
Source: Rummagene, which extracts columns of genes from supplementary tables. Genes are given as human symbols even where the study used another organism, and not in the table's order.

Column: bst0420130.nxml--Ets_domain
Caption: or ternary complexes with interaction partners or DNA (comprehensively listed elsewhere [2] and in **Table 1**)  Ets domain complexes and structural informationThe list is not exhaustive, but provides an overview of the variety of Ets protein interactions characterized biochemically and structurally in the literature. N/R, no recordETS1PAX5FOXO1AML1SRFIRF4AP-1 (JUN)NF-IL6GABPβDNA-PKcsARETV1FEVELK1
Genes (5): FEV, ETV1, ERG, ETS1, ELK1

Column: bst0420130.nxml--Protein_partner
Genes (12): SRF, RUNX1, PRKDC, PAX5, ETV1, ELK1, CEBPB, AR, ETS1, IRF4, FEV, FOXO1
